Paper: PMC3285757 (part 3 of 3)
Gene lists read by software from the paper's tables and supplementary files (Rummagene). Names were converted to human gene symbols, whatever the organism studied; row order is not kept.

Column: 12015_2011_9301_MOESM2_ESM.xls-TE_body-Gene_Symbol
Caption: gene signature. Indeed, many genes that regulate cell division and cell proliferation, such as CDK1/CDC**2**  Gene list 1: cell cycle analysis. (XLS 2159 kb)
Genes (830): AARS2, ABCG2, ABHD12, ABHD5, ABHD6, ACACA, ACLY, ACOX1, ACOXL, ACP1, ADA, ADH5, ADPRS, ADSL, AFG3L2, AGAP3, AGFG1, AGO2, AIF1L, AJUBA, AKIRIN2, ALPG, ALPP, ALX1, AMDHD2, ANKRD16, ANKRD6, ANP32B, ANP32E, AP1M2, APOOL, ARF3, ARHGAP23, ARHGAP27, ARHGEF39, ARID3A, ARL8B, ARPC5L, ASAH1, ASPNAT, ATG2A, ATIC, ATMIN, ATP11B, ATP5MJ, ATP6V0A4, ATP6V1C2, ATP6V1E1, AUNIP, AURKAIP1, B3GALT6, B4GALNT3, B4GALT5, B9D2, BAIAP2L1, BASP1, BCAT1, BIK, BIRC5, BYSL, C11orf52, C19orf12, C1QBP, C1orf122, C3orf52, C4BPB, CACNA1A, CACYBP, CAD, CANT1, CARS1, CBX1, CBX2, CCDC51, CCDC85C, CCDC86, CCDC88C, CCDC97, CCKBR, CCNB1, CCNE1, CCNF, CCT2, CCT4, CCT6A, CD55, CDC123, CDC20, CDC25A, CDC42BPA, CDC45, CDC6, CDCA2, CDCA3, CDCA5, CDKN1C, CDT1, CDV3, CDX1, CDYL, CEBPG, CENPF, CENPN, CENPO, CENPU, CERS5, CHCHD1, CHCHD4, CHMP4A, CHTF18, CIAO1, CIAPIN1, CKAP2L, CKS2, CLDN6, CLPB, CNDP2, CNPY2, COASY, COBL, CRB3, CRYBG2, CSE1L, CSKMT, CSNK1E, CSTF2, CTAG2, CTDSPL, CTPS1, CTSV, CYP19A1, DAB2, DAG1, DAP3, DCAF4, DCP2, DCTN5, DDX21, DDX27, DDX28, DDX31, DDX47, DEF8, DENND1A, DEPDC1, DERL1, DERL2, DESI2, DHCR7, DHX37, DIP2A, DIPK1B, DKC1, DLAT, DLG5, DLGAP5, DMAC2, DNAJC15, DNAJC2, DNAJC6, DNAJC8, DNAJC9, DNM1L, DNMT3B, DNMT3L, DNTTIP2, DPF3, DPH3, DPP3, DPPA4, DR1, DRG1, DROSHA, DSG2, DTD1, DTYMK, DYNLL2, EBNA1BP2, EEF1D, EFNA1, EGLN3, EIF1AD, EIF2S1, EIF2S2, EIF3B, EIF3C, EIF3H, EIF4E2, EIF5, ELAC2, ELOVL6, ELP6, EMC8, EMC9, EMILIN2, EMP2, ENTPD6, ENTREP3, EPCAM, EPHB4, EPOP, EPPK1, EPRS1, ERRFI1, ERVH48-1, ERVW-1, ESPL1, ESRP1, ESRP2, ESS2, ETF1, EXO1, EXOSC1, EZH2, EZR, F11R, FABP3, FABP5, FABP7, FAM110B, FARS2, FARSA, FASN, FBL, FBRSL1, FBXO22, FEN1, FEZ2, FGF17, FGFR1OP2, FGFR3, FKBP8, FKBPL, FLNB, FNBP1L, FNTA, FOLR1, FOXD1, FOXH1, FOXK1, FOXM1, FOXO6, FRMD8, FSAF1, FTSJ3, FUT4, FZD5, GAB2, GAGE1, GAK, GATA2, GATA3, GCAT, GCM1, GCN1, GCSH, GDF11, GDF15, GEMIN4, GFER, GGA1, GGCX, GID4, GINS1, GINS2, GJA1, GLA, GLDC, GLRX3, GLRX5, GM2A, GMEB1, GMPPB, GMPS, GNAT1, GNB1L, GOT2, GPANK1, GPATCH4, GPRC5A, GRAMD2A, GRB10, GRPEL1, GRWD1, GSK3B, GSPT1, GTF3A, GTF3C2, GTPBP10, GTSF1, GUF1, GZF1, H2AZ1, HACD1, HACD3, HACL1, HAPLN1, HAUS8, HAVCR1, HCCS, HEATR1, HEMK2, HHLA1, HIC1, HIC2, HMGA1, HMGCR, HMMR, HMOX1, HNRNPAB, HNRNPD, HNRNPDL, HNRNPU, HOXC13, HPDL, HS6ST2, HSD17B1, HSD3B1, HSP90AA1, HSPA14, HSPA4, HTRA2, HTT, HUNK, HUS1, HYAL4, IBA57, ICMT, IDE, IDI1, IGF2BP1, IMPDH1, IMPDH2, INA, INAVA, INF2, INPP5F, IPO5, IRX2, IRX4, ISCA1, ISG20L2, ITSN1, JADE1, JARID2, JTB, KANK4, KARS1, KCMF1, KCNV1, KCNV2, KCTD15, KDF1, KDM5B, KDSR, KHDC1, KHDC1L, KIF18B, KIF20A, KIF2C, KLHL31, KLHL42, KLRG2, KMT5B, KNL1, KRT18, KRT19, L1TD1, L3MBTL1, LAMA1, LAMC1, LAMP1, LAMP2, LARGE2, LDHB, LETM1, LIMK2, LIN28A, LIN28B, LRFN1, LRP2, LRPAP1, LRPPRC, LRRC55, LRRC56, LRRC59, LSM4, LUC7L2, LUZP1, LYAR, LYRM4, MAK16, MALSU1, MAP3K2, MAP4K4, MAP7D2, MAPK11, MARK4, MARVELD2, MARVELD3, MAST1, MBD2, MCM2, MCM5, MCM7, MCTS1, MDM2, MED8, MELK, MESD, METTL13, MICALL1, MIEF1, MKI67, MKKS, MLLT10, MORC2, MPHOSPH6, MPZL1, MRE11, MRGPRX1, MRM3, MRPL11, MRPL17, MRPL47, MRPL57, MRPL9, MRPS15, MRPS18A, MRPS22, MRPS23, MRPS24, MRPS26, MRPS30, MRPS35, MRPS9, MSX2, MTFP1, MTHFD1L, MTHFD2, MUC15, MYBL2, MYCN, MYH10, MYO7A, MYRF, NADK, NANOS3, NARS1, NATD1, NCAPG, NCAPH, NCBP2, NCOR2, NDC1, NDC80, NDUFA10, NDUFA11, NDUFA9, NDUFB10, NDUFB2, NDUFB8, NDUFS6, NEFH, NELFE, NENF, NFE2L3, NIFK, NKAIN4, NLE1, NLN, NLRP2, NLRP7, NMRAL1, NOA1, NOC4L, NOL10, NOL11, NOLC1, NOP14, NOP2, NOP56, NOP58, NPM1, NQO1, NR2E3, NR2F6, NR6A1, NSDHL, NSMF, NTPCR, NUBP2, NUDC, NUDT15, NUDT5, NUFIP1, NUP160, NUP50, NUP62, NUSAP1, NVL, ODC1, OGFOD1, OIP5, OR51B4, ORC1, OVOL1, P2RY6, PAICS, PARD3, PCDHB13, PDCD11, PDCD2, PDCD2L, PDGFA, PDHA1, PDHB, PDX1, PDXK, PFAS, PFKFB4, PGAM1, PGCKA1, PGF, PIDD1, PIN4, PITPNC1, PKIB, PKN3, PLCXD1, PLEKHA6, PLIN2, PNO1, POC1A, POLR1C, POLR1E, POLR2D, POLR2H, POLR3B, POLR3E, POLRMT, POP7, PPA1, PPARD, PPFIBP2, PPID, PRELID1, PRIM1, PRMT5, PROM1, PROSER2, PRPF19, PRPF4, PRR5, PRRT3, PSAT1, PSMA5, PSMB2, PSMB6, PSMD1, PSMD12, PSMD14, PSMD2, PSMD4, PSME3, PSRC1, PTBP1, PTBP3, PTCD1, PTGES, PTN, PTRH2, PTTG1IP, PURB, PWP1, QPRT, QRICH1, RAB11A, RAB11FIP4, RAB15, RAB20, RAB5IF, RABIF, RAD51, RAD54L, RAE1, RALBP1, RBBP8NL, RBPMS, RCL1, RECQL4, RECQL5, REEP1, RELL1, RETREG2, REXO4, RFC3, RFLNA, RHEB, RHOU, RIPK4, RNASEH1, RNASEH2A, RNF4, RPL14, RPL15, RPL27A, RPP30, RPS11, RPS21, RPUSD4, RRM2, RRP12, RRP36, RTKN, RUVBL2, S100A10, S1PR2, SACK1D, SALL4, SAMM50, SAPCD2, SBF1, SCD, SELENOI, SEMA4C, SEMA6A, SEPHS1, SERP1, SETD3, SETD6, SF3A1, SF3A2, SF3B3, SFN, SFXN4, SGCB, SGPL1, SH3GL3, SHMT2, SHQ1, SIDT2, SKA3, SKIDA1, SLC12A3, SLC16A1, SLC19A3, SLC1A3, SLC25A13, SLC25A26, SLC25A33, SLC25A6, SLC26A1, SLC2A1, SLC2A3, SLC31A1, SLC38A1, SLC39A4, SLC4A11, SLC5A6, SLC61A1, SLC6A19, SLC7A2, SLC7A4, SLC7A5, SLC7A6, SLC7A7, SLC7A8, SLIRP, SMARCA4, SMC2, SMOX, SNRNP25, SNRPA1, SNRPG, SNW1, SNX2, SNX3, SNX5, SNX6, SOX4, SP6, SPAG5, SPC25, SPOPL, SPRING1, SPTBN4, SQLE, SRA1, SRRD, SRSF2, SRXN1, SSU72, ST13, STC2, STMN1, STS, SUGP1, SUN3, SURF2, SYNCRIP, TARBP2, TAX1BP3, TCF7L2, TCFL5, TCP1, TDG, TEAD4, TEDC2, TEPSIN, TERF2, TET1, TEX10, TFAP2A, TFAP2C, TFCP2L1, TFDP1, TFDP2, TFEB, TFRC, THAP4, THOC5, TIGAR, TIMELESS, TIMM10, TIMM13, TIMM17A, TIMM29, TINCR, TIPIN, TKT, TLCD1, TLE3, TLE6, TMED9, TMEM167A, TMEM33, TMEM41B, TMEM62, TMEM80, TMEM97, TMPRSS13, TMTC3, TNIP2, TNS3, TOE1, TOMM70, TOPBP1, TPRN, TRAF4, TRAIP, TRAPPC9, TRERF1, TRIAP1, TRIM24, TRIM27, TRIML1, TRIML2, TRIP13, TRMT10C, TSEN54, TSLIG2, TSR3, TUBB6, TXNL4A, TYRO3, UBALD2, UBAP2, UBASH3B, UBE2A, UBE2K, UBR1, UCHL3, UCK2, UFSP1, UGGT1, ULBP3, UMPS, UPP1, UQCR11, UQCRH, USP14, USP36, UTP14A, UTP15, UTP4, VDAC2, VGLL1, VPS37C, VTI1A, WDR12, WDR3, WDR33, WDR4, WDR46, WDR5, WDR77, WLS, WNT11, WNT6, WWC1, WWP2, XPO4, XPO5, YAP1, YARS1, YDJC, YWHAQ, ZBTB24, ZCCHC17, ZDHHC14, ZFP42, ZFPL1, ZFYVE21, ZNF114, ZNF165, ZNF205, ZNF232, ZNF420, ZNF473, ZNF557, ZNF57, ZNF593, ZNF600, ZNF622, ZNF93, ZPR1, ZSWIM9, ZWILCH, ZXDC

Column: 12015_2011_9301_MOESM2_ESM.xls-TE_body-Ensembl
Caption: gene signature. Indeed, many genes that regulate cell division and cell proliferation, such as CDK1/CDC**2**  Gene list 1: cell cycle analysis. (XLS 2159 kb)
Genes (723): AARS2, ABCG2, ABHD12, ABHD5, ABHD6, ACLY, ACOX1, ACP1, ADA, ADH5, ADPRS, AFG3L2, AGAP3, AGFG1, AIF1L, AJUBA, AKIRIN2, ALPG, ALPP, ALX1, AMDHD2, ANKRD16, ANKRD6, ANP32B, ANP32E, AP1M2, APOOL, ARF3, ARID3A, ARL8B, ARPC5L, ASAH1, ASPNAT, ATG2A, ATIC, ATMIN, ATP5MJ, ATP6V0A4, ATP6V1C2, ATP6V1E1, AUNIP, B3GALT6, B4GALT5, B9D2, BAIAP2L1, BASP1, BCAT1, BIRC5, C11orf52, C19orf12, C1QBP, C1orf122, C3orf52, C4BPB, CACYBP, CAD, CANT1, CARS1, CBX1, CBX2, CCDC51, CCDC86, CCDC97, CCKBR, CCNB1, CCNE1, CCNF, CCT2, CCT4, CCT6A, CD55, CDC123, CDC20, CDC25A, CDC42BPA, CDC45, CDC6, CDCA2, CDCA3, CDCA5, CDK1, CDKN1C, CDV3, CDX1, CDYL, CEBPG, CENPF, CENPN, CENPO, CENPU, CERS5, CHCHD1, CHCHD4, CHTF18, CIAO1, CIAPIN1, CKAP2L, CKS2, CLDN6, CLPB, CNDP2, COASY, COBL, CRB3, CRYBG2, CSE1L, CSKMT, CSNK1E, CSTF2, CTAG2, CTDSPL, CTPS1, CTSV, CYP19A1, DAB2, DAG1, DAP3, DCAF4, DCTN5, DDX27, DDX28, DDX31, DDX47, DENND1A, DEPDC1, DERL1, DERL2, DESI2, DHCR7, DHX37, DIPK1B, DKC1, DLAT, DLG5, DLGAP5, DMAC2, DNAJC15, DNAJC2, DNAJC6, DNAJC8, DNM1L, DNMT3B, DNMT3L, DNTTIP2, DPH3, DPPA4, DR1, DRG1, DROSHA, DTD1, EBNA1BP2, EFNA1, EGLN3, EIF1AD, EIF2S1, EIF2S2, EIF3B, EIF3H, EIF4E2, EIF5, ELAC2, ELOVL6, EMC8, EMC9, EMILIN2, EMP2, ENTPD6, ENTREP3, EPCAM, EPHB4, EPRS1, ERRFI1, ESPL1, ESRP1, ESRP2, ESS2, ETF1, EXO1, EXOSC1, EZH2, EZR, F11R, FABP3, FABP7, FAM110B, FARS2, FARSA, FASN, FBL, FBXO22, FEN1, FEZ2, FGF17, FGFR1OP2, FGFR3, FLNB, FNBP1L, FNTA, FOLR1, FOXH1, FOXK1, FOXM1, FOXO6, FRMD8, FSAF1, FTSJ3, FUT4, FZD5, GAB2, GAK, GATA2, GATA3, GCAT, GCM1, GCN1, GCSH, GDF11, GEMIN4, GFER, GGA1, GGCX, GID4, GINS1, GINS2, GJA1, GLA, GLDC, GLRX3, GLRX5, GMEB1, GMPS, GNAT1, GNB1L, GOT2, GPATCH4, GPRC5A, GRAMD2A, GRB10, GRPEL1, GRWD1, GSK3B, GSPT1, GTF3C2, GTPBP10, GTSF1, GUF1, GZF1, H2AZ1, HACD3, HACL1, HAPLN1, HAUS8, HCCS, HEATR1, HEMK2, HIC1, HIC2, HMGCR, HMMR, HMOX1, HNRNPAB, HNRNPD, HNRNPU, HOXC13, HPDL, HS6ST2, HSD17B1, HSD3B1, HSP90AA1, HSPA14, HSPA4, HTRA2, HTT, HUNK, HUS1, HYAL4, IBA57, ICMT, IDE, IDI1, IGF2BP1, IMPDH1, IMPDH2, INA, INAVA, INF2, INPP5F, IPO5, IRX4, ISCA1, ISG20L2, ITSN1, JADE1, JARID2, JPT2, JTB, KANK4, KARS1, KAT14, KCMF1, KCNV1, KCNV2, KCTD15, KDF1, KDM5B, KDSR, KHDC1, KIF20A, KIF2C, KLHL31, KLHL42, KMT5B, KNL1, KRT18, KRT19, L3MBTL1, LAMA1, LAMC1, LAMP1, LAMP2, LARGE2, LBHD1, LDHB, LETM1, LIMK2, LIN28A, LIN28B, LRP2, LRPAP1, LRPPRC, LRRC56, LRRC59, LSM4, LUC7L2, LUZP1, LYAR, LYRM4, MAIP1, MAK16, MALSU1, MAP3K2, MAP4K4, MAPK11, MARK4, MARS1, MARVELD2, MAST1, MBD2, MCM2, MCM5, MCM7, MCTS2, MED8, MELK, MESD, METTL13, MICALL1, MIEF1, MKI67, MKKS, MORC2, MPHOSPH6, MPZL1, MRE11, MRGPRX1, MRM3, MRPL11, MRPL17, MRPL47, MRPL57, MRPL9, MRPS15, MRPS18A, MRPS22, MRPS23, MRPS24, MRPS30, MRPS35, MRPS9, MSX2, MTHFD1L, MTHFD2, MUC15, MYBL2, MYCN, MYH10, MYRF, NADK, NANOS3, NARS1, NCAPG, NCAPH, NCBP2, NCOR2, NDC80, NDUFA10, NDUFA9, NDUFB2, NDUFB8, NDUFS6, NEFH, NENF, NFE2L3, NIFK, NIM1K, NKAIN4, NLE1, NLN, NLRP2, NLRP7, NMRAL1, NOA1, NOC4L, NOL10, NOL11, NOLC1, NOP14, NOP2, NOP56, NOP58, NPM1, NQO1, NR2F6, NR6A1, NSDHL, NTPCR, NUDC, NUDT15, NUDT5, NUFIP1, NUP50, NUP62, NUSAP1, NVL, ODC1, OGFOD1, OIP5, OR51B4, ORC1, OVOL1, P2RY6, PAICS, PALS2, PARD3, PCDHB13, PDCD11, PDCD2, PDCD2L, PDGFA, PDHA1, PDHB, PDX1, PDXK, PFAS, PFKFB4, PGF, PIN4, PITPNC1, PKIB, PKN3, PLCXD1, PLEKHA6, PLIN2, PNO1, POC1A, POLR1C, POLR2D, POLR2H, POLR3B, POLR3E, POLRMT, POP7, PPA1, PPARD, PPFIBP2, PPID, PRELID1, PRMT5, PROSER2, PRPF19, PRPF4, PRR5, PSAT1, PSMA5, PSMB2, PSMB6, PSMD1, PSMD12, PSMD14, PSMD2, PSMD4, PSME3, PSRC1, PTBP1, PTBP3, PTCD1, PTGES, PTN, PTTG1IP, PURB, PWP1, QPRT, RAB11A, RAB11FIP4, RAB15, RAB20, RAB5IF, RABIF, RAD51, RAE1, RALBP1, RBBP8NL, RBPMS, RCL1, RECQL4, RECQL5, REEP1, RELL1, RETREG2, REXO4, RFC3, RHEB, RHOU, RIPK4, RNASEH1, RNASEH2A, RNF4, RPL14, RPL27A, RPP30, RPS21, RPUSD4, RRM2, RRP12, RRP36, RTKN, RUVBL2, S100A10, SACK1D, SALL4, SAMM50, SAPCD2, SBF1, SCD, SELENOI, SEMA4C, SEMA6A, SEPHS1, SERP1, SETD3, SETD6, SF3A1, SF3A2, SF3B3, SFN, SFXN4, SGCB, SGPL1, SH3GL3, SHMT2, SHQ1, SIDT2, SKA3, SLC12A3, SLC16A1, SLC19A3, SLC1A3, SLC25A13, SLC25A26, SLC25A33, SLC25A6, SLC26A1, SLC2A1, SLC31A1, SLC38A1, SLC39A4, SLC4A11, SLC5A6, SLC61A1, SLC7A2, SLC7A4, SLC7A5, SLC7A6, SLC7A7, SLIRP, SMARCA4, SMC2, SMOX, SNRNP25, SNRPA1, SNRPG, SNW1, SNX6, SOX4, SP6, SPAG5, SPC25, SPOPL, SPRING1, SPTBN4, SQLE, SRA1, SRRD, SRSF2, SSU72, ST13, STC2, STMN1, STS, SUN3, SURF2, TARBP2, TAX1BP3, TCP1, TDG, TEAD4, TEDC2, TEPSIN, TERF2, TET1, TEX10, TFAP2A, TFAP2C, TFCP2L1, TFDP1, TFDP2, TFEB, TFRC, THOC5, TIGAR, TIMELESS, TIMM10, TIMM13, TIMM17A, TIMM29, TIPIN, TKT, TLCD1, TLE3, TMED9, TMEM33, TMEM62, TMEM97, TMPRSS13, TNIP2, TNS3, TOE1, TOMM70, TOPBP1, TPRN, TRAF4, TRAPPC9, TRERF1, TRIAP1, TRIM24, TRIML2, TRIP13, TRMT10C, TSEN54, TSLIG2, TSR3, TUBB6, TWNK, TXNL4A, TYRO3, UBALD2, UBAP2, UBASH3B, UBE2A, UBE2K, UBR1, UCHL3, UCK2, UGGT1, ULBP3, UMPS, UPP1, UQCR11, UQCRH, USP14, USP36, UTP14A, UTP15, UTP4, VGLL1, VPS37C, VTI1A, WDR12, WDR3, WDR33, WDR4, WDR5, WDR77, WLS, WNT11, WNT6, WWC1, WWP2, XPO4, XPO5, YAP1, YARS1, YDJC, YWHAQ, ZCCHC17, ZDHHC14, ZFP42, ZFPL1, ZFYVE21, ZNF114, ZNF165, ZNF205, ZNF232, ZNF420, ZNF473, ZNF557, ZNF57, ZNF593, ZNF600, ZNF622, ZSWIM9, ZWILCH, ZXDC

Column: 12015_2011_9301_MOESM2_ESM.xls-placenta_body-Gene_Symbol
Caption: gene signature. Indeed, many genes that regulate cell division and cell proliferation, such as CDK1/CDC**2**  Gene list 1: cell cycle analysis. (XLS 2159 kb)
Genes (392): ABCG2, ACER3, ACVRL1, ADAM12, ADAMTS3, ADAMTS6, ADAMTSL4, ADGRG1, ADGRG6, ADHFE1, ADM, ADRB1, AFF1, AGTR1, AHR, AICDA, ALDH3B2, ALPG, ALPP, ANGPT2, ANGPTL4, ANK3, ANKFN1, ANKRD33, ANO2, ANXA1, ANXA4, APOLD1, ARHGAP42, ARL5A, ARSI, ATP10D, ATP6V1C2, AZIN1, BCAR3, BMP1, BMP5, BZW2, C1QTNF6, C1orf115, C2orf72, CA10, CAPN6, CARHSP1, CCK, CCSAP, CD164, CD200, CD300LG, CD46, CD59, CDH5, CDKN1C, CDO1, CDYL, CGA, CHSY1, CILK1, CLDN1, CLDN4, CLEC1A, CLIC3, CLIC5, COBLL1, COL4A1, CORO6, CPM, CRH, CRIM1, CRYBG2, CSF2RA, CSF2RB, CSF3R, CSGALNACT1, CSH1, CSH2, CSHL1, CYB5R1, CYP11A1, CYP19A1, CYTH3, DAB2, DACT2, DAPK1, DEPDC1B, DEPP1, DLG5, DLK1, DLX3, DLX5, DNAJB9, DNAJC6, DPEP2, DPP4, DSG2, DUSP4, DUSP9, EBI3, EDNRB, EFHD1, EGFL6, EGFR, EMC1, ENTPD1, ENTREP3, EPAS1, EPS8L1, EPS8L2, ERBB2, ERVFRD-1, ERVH48-1, ERVW-1, ESAM, ESRRG, EVA1A, EVA1B, EXPH5, EZR, F13A1, FAM162B, FAM171B, FAR2, FBLN1, FBN2, FCGR2B, FCGR2C, FDX1, FHDC1, FLT1, FLT4, FNDC3A, FNDC3B, FOLR1, FOXO4, FRZB, FUT8, FZD10, GABRE, GADD45G, GATA2, GATA3, GCM1, GDF15, GDPD1, GDPD5, GH1, GH2, GJA5, GLDC, GLDN, GLRX, GM2A, GNGT1, GPC3, GRAMD2A, GRAMD2B, GRHL1, GSTA3, GULP1, H2BC12L, HES2, HGF, HIGD1B, HOPX, HP1BP3, HPGD, HS3ST3B1, HSD11B2, HSD17B1, HSD17B2, HSD3B1, HTRA1, HTRA4, HYAL4, IDO2, IFI6, IGF2BP3, IGFBP3, IGSF3, IGSF5, IL1RAP, IL33R, INHBA, INSL4, ISM1, ISM2, ISYNA1, ITFG1, ITGA5, JAM3, JCAD, KANK4, KCTD4, KISS1, KMO, KRT18, KRT19, KRT23, KRT7, KRT8, KRT81, L1TD1, LGALS13, LGALS14, LGR4, LGR5, LIN28B, LIPG, LNPEP, LVRN, LYPD5, LYVE1, MAFF, MAFK, MAGEA10, MAGEA11, MAGEA8, MAN1A2, MAN1C1, MAOA, MAP7D2, MBNL3, MCPH1, MEST, MFAP5, MFSD2A, MICALL1, MICU3, MLLT1, MMP11, MMP15, MORC4, MORN3, MS4A4A, MSX2, MUC15, MYLIP, NECTIN3, NEDD9, NFE2L3, NNAT, NOS3, NOTUM, NPFFR2, NRCAM, NRK, NSG1, ODAPH, OLAH, OLR1, OPN3, OSMR, P2RY6, PAGE4, PALS1, PAPPA, PAPPA2, PCDH1, PDZD2, PECAM1, PEG10, PEG3, PGAP6, PGCKA1, PGF, PHACTR2, PHLDA2, PHLDB2, PHYHIPL, PKIB, PLAC1, PLCL2, PLEKHA6, PLEKHH1, PLIN2, POGLUT3, PPM1D, PRG2, PRKCZ, PRLR, PRRG4, PSG1, PSG11, PSG2, PSG3, PSG4, PSG5, PSG6, PSG7, PSG9, PTPN21, RAB3B, RASA1, RASAL2, RBBP6, RBMS1, RHOBTB1, RHOBTB3, RIMKLB, RYBP, S100P, SCIN, SDC1, SEMA3B, SEMA6A, SERPINB2, SERPINE1, SGPP1, SH2D5, SH3GLB2, SH3TC2, SIGLEC6, SLC13A4, SLC16A4, SLC19A1, SLC19A3, SLC22A11, SLC23A2, SLC26A7, SLC2A1, SLC2A11, SLC30A2, SLC38A1, SLC43A2, SLC44A2, SLC52A1, SLC5A6, SLC6A2, SLC7A2, SMIM43, SMOX, SNAP23, SPESP1, SPINT1, SPIRE2, SPP1, SPTLC3, SQSTM1, ST18, ST3GAL4, ST3GAL6, STEAP4, STK3, STRA6, STS, STX3, SVEP1, SYDE1, SYNGR3, TAC4, TACC2, TBX3, TCHH, TDRP, TENT5A, TFAP2A, TFAP2C, TFPI, TFPI2, TFRC, TGM2, THSD7A, TIGD2, TIMP2, TINAGL1, TINCR, TLK1, TLR3, TMEM139, TMEM40, TMEM54, TMEM74B, TNKS2, TPPP3, TREML2, TRIM40, TRPV6, TUSC3, TXK, UBE2A, UCK2, USP27X, VAV3, VGLL1, VGLL3, WWC1, XAGE3, ZFAT, ZNF117, ZNF468, ZNF554, ZSCAN4

Column: 12015_2011_9301_MOESM2_ESM.xls-placenta_body-Ensembl
Caption: gene signature. Indeed, many genes that regulate cell division and cell proliferation, such as CDK1/CDC**2**  Gene list 1: cell cycle analysis. (XLS 2159 kb)
Genes (357): ABCG2, ACVRL1, ADAM12, ADAMTS3, ADAMTS6, ADAMTSL4, ADGRG1, ADGRG6, ADHFE1, ADM, ADRB1, AFF1, AGTR1, AHR, AICDA, ALDH3B2, ALPG, ALPP, ANGPT2, ANGPTL4, ANK3, ANKFN1, ANKRD33, ANO2, ANXA4, AOC1, APOLD1, ARL5A, ARSI, ATP10D, ATP6V1C2, AZIN1, BCAR3, BMP1, BMP5, BZW2, C1QTNF6, C1orf115, CA10, CAPN6, CARHSP1, CCK, CCSAP, CD164, CD200, CD300LG, CD46, CD59, CDH5, CDKN1C, CDO1, CDYL, CGA, CHSY1, CILK1, CLDN1, CLDN4, CLEC1A, CLIC3, COBLL1, COL4A1, CORO6, CPM, CRH, CRIM1, CRYBG1, CRYBG2, CSF2RA, CSF2RB, CSF3R, CSGALNACT1, CSH1, CSH2, CSHL1, CYB5R1, CYP11A1, CYP19A1, CYTH3, DAB2, DACT2, DAPK1, DEPDC1B, DEPP1, DLG5, DLK1, DLX3, DLX5, DNAJB9, DNAJC6, DPEP2, DPP4, DSG2, DUSP4, DUSP9, EBI3, EDNRB, EFHD1, EGFL6, EGFR, EMC1, ENDOU, ENTPD1, ENTREP3, EPAS1, EPS8L1, EPS8L2, ERBB2, ESAM, ESRRG, EVA1A, EVA1B, EXPH5, EZR, FAM162B, FAR2, FBLN1, FBN2, FCGR2B, FDX1, FHDC1, FLT4, FNDC3A, FNDC3B, FOLR1, FOXO4, FRZB, FUT8, FZD10, GABRE, GATA2, GATA3, GCM1, GDF15, GDPD5, GH2, GLDC, GLDN, GLRX, GM2A, GNGT1, GPC3, GRAMD2A, GRAMD2B, GRHL1, GSTA3, GULP1, HES2, HGF, HIGD1B, HOPX, HP1BP3, HPGD, HS3ST3B1, HSD11B2, HSD17B1, HSD17B2, HSD3B1, HTRA1, HYAL4, IFI6, IGF2, IGF2BP3, IGFBP3, IGSF3, IGSF5, IL1RAP, IL33R, INHBA, INSL4, ISM1, ISM2, ISYNA1, ITFG1, ITGA5, JAM3, JCAD, KANK4, KCTD4, KISS1, KMO, KRT18, KRT19, KRT23, KRT7, KRT8, KRT81, LGALS13, LGALS14, LGR4, LIN28B, LIPG, LNPEP, LOC124903372, LVRN, LYPD5, LYVE1, MAFF, MAFK, MAGEA10, MAGEA11, MAGEA8, MAN1A2, MAN1C1, MAOA, MBNL3, MCPH1, MEST, MFAP5, MFSD2A, MICALL1, MICU3, MLLT1, MMP11, MMP15, MORC4, MORN3, MS4A4A, MSX2, MUC15, MYLIP, NEDD9, NFE2L3, NOS3, NOTUM, NPFFR2, NRCAM, NRK, NSG1, ODAPH, OLAH, OLR1, OPN3, P2RY6, PAGE4, PALS1, PAPPA, PAPPA2, PCDH1, PDZD2, PGAP6, PGCKA1, PGF, PHACTR2, PHLDA2, PHLDB2, PHYHIPL, PKIB, PLAC1, PLCL2, PLEKHA6, PLEKHH1, PLIN2, POGLUT3, PPM1D, PRG2, PRKCZ, PRLR, PSG3, PSG5, PSG6, PSG7, PSG9, PTPN21, RAB3B, RASA1, RASAL2, RBBP6, RBMS1, RHOBTB1, RHOBTB3, RYBP, S100P, SCIN, SDC1, SEMA3B, SERPINB2, SERPINE1, SGPP1, SH2D5, SH3TC2, SIGLEC6, SLC13A4, SLC16A4, SLC19A1, SLC19A3, SLC22A11, SLC23A2, SLC26A7, SLC2A1, SLC2A11, SLC30A2, SLC38A1, SLC43A2, SLC44A2, SLC52A1, SLC5A6, SLC6A2, SLC7A2, SMIM43, SMOX, SNAP23, SPINT1, SPIRE2, SPP1, SPTLC3, SQSTM1, ST18, ST3GAL4, ST3GAL6, STEAP4, STK26, STK3, STRA6, STS, STX3, SVEP1, SYDE1, SYNGR3, TAC4, TACC2, TBX3, TCHH, TDRP, TENT5A, TFAP2A, TFAP2C, TFPI, TFPI2, TFRC, TGM2, THSD7A, TIGD2, TIMP2, TINAGL1, TLK1, TLR3, TMEM139, TMEM40, TMEM54, TMEM74B, TNKS2, TPPP3, TREML2, TRPV6, TUSC3, TXK, UBE2A, UCK2, VAV3, VGLL1, VGLL3, WWC1, XAGE3, ZFAT, ZNF468, ZNF554, ZSCAN4

Column: 12015_2011_9301_MOESM2_ESM.xls-neuro_body-Gene_Symbol
Caption: gene signature. Indeed, many genes that regulate cell division and cell proliferation, such as CDK1/CDC**2**  Gene list 1: cell cycle analysis. (XLS 2159 kb)
Genes (762): AAK1, ABCA2, ABCC8, ACHE, ACSBG1, ACSL6, ACTL6B, ADAM11, ADARB2, ADCY1, ADCY2, ADCYAP1R1, ADGRA1, ADGRB2, ADGRB3, ADGRL1, ADGRL3, AGAP2, AGPAT4, AIFM3, AK5, AKAP5, ALDOC, AMER2, AMPH, ANKRD34A, ANKS1B, ANLN, ANO3, AP3B2, APBA1, APBA2, APC, APC2, APLP1, AQP4, ARFGEF3, ARHGEF4, ARHGEF7, ARHGEF9, ARNT2, ARPP21, ASCL1, ASIC1, ASPHD1, ASPNAT, ASTN1, ATCAY, ATL1, ATP13A2, ATP1A2, ATP1A3, ATP1B2, ATP2B2, ATP2B3, ATP6V0E2, ATP6V1G2, ATP8A2, ATP9A, ATRNL1, B3GAT1, B3GAT2, B4GALNT4, BAALC, BAIAP3, BCAN, BCAS1, BEND6, BEX1, BEX2, BEX5, BRINP2, BRINP3, BRSK2, BSN, BTBD8, C10orf90, C11orf87, C12orf76, C14orf132, C1QTNF4, C2orf80, CA10, CA11, CABP1, CACNA1A, CACNA1B, CACNA1E, CACNA1G, CACNA2D3, CACNB4, CACNG3, CADM2, CADM3, CADPS, CALCB, CALM1, CALN1, CALY, CAMK1G, CAMK2A, CAMK2B, CAMK2N1, CAMK2N2, CAMKV, CAMTA1, CARNS1, CASKIN1, CBLN1, CCK, CDC42, CDH10, CDH18, CDK18, CDK5, CDK5R1, CDK5R2, CELF4, CELF5, CELSR3, CEND1, CERCAM, CES4A, CHD5, CHGB, CHL1, CHN1, CHN2, CHRM1, CHST1, CHST6, CKB, CLASP2, CLCN4, CLDND1, CLEC2L, CLIP3, CMTM5, CNDP1, CNIH2, CNKSR2, CNP, CNR1, CNTN1, CNTN2, CNTNAP1, CNTNAP2, CNTNAP4, COBL, COL9A3, CORO2B, CPE, CPLX1, CPLX2, CPNE6, CPT1C, CRB1, CREG2, CRH, CRMP1, CRTAC1, CSHL1, CSMD1, CSPG5, CSRNP3, CTNNA2, CTNND2, CTXN1, CX3CR1, CYP46A1, DCLK1, DCX, DDN, DGKB, DIPK1C, DIRAS1, DIRAS2, DISP2, DLG2, DLGAP2, DLGAP3, DNAJC6, DNER, DNM1, DNM3, DOCK3, DOK6, DPF1, DPP10, DPP6, DPYSL4, DPYSL5, DRP2, DTNA, DYNC1I1, EDIL3, EFNB3, EFR3B, EGR4, ELAVL3, ELAVL4, ELFN2, ELMOD1, ENC1, ENHO, ENO2, EPB41L1, ERC2, ERICH3, ERMN, ETNPPL, FA2H, FABP7, FAIM2, FAM107A, FAM124A, FAM131B, FAM169A, FAM171B, FAM181B, FAT3, FAXC, FBXL16, FBXO2, FBXO41, FEZ1, FEZF2, FGF1, FGF13, FGF14, FKBP1B, FMNL2, FOXG1, FRMD5, FRMPD4, FRRS1L, FSD1, FSTL5, FUT9, FXYD7, GABBR1, GABBR2, GABRA1, GABRA2, GABRA4, GABRA5, GABRA6, GABRB1, GABRB2, GABRB3, GABRD, GABRG1, GABRG2, GAD1, GAD2, GAL3ST1, GALNT13, GALNT17, GAP43, GAS7, GFAP, GH1, GLDN, GLRB, GNAL, GNAO1, GNG3, GNG4, GNG7, GOLGA7B, GPC5, GPM6A, GPM6B, GPR158, GPR162, GPR17, GPR19, GPR26, GPR37L1, GPR6, GPR85, GPR88, GPRC5B, GRIA1, GRIA2, GRIA3, GRIA4, GRID1, GRIK2, GRIN1, GRIN2A, GRIN2C, GRM1, GRM3, GRM5, GRM7, HAPLN2, HAPLN4, HCN1, HEPACAM, HEY1, HHIP, HMGCLL1, HPCA, HPCAL4, HS3ST4, HS6ST3, HSPA12A, HTR2A, HTR2C, ICAM5, IDS, IGLON5, IGSF1, IGSF21, IL1RAPL1, INA, IQSEC3, ITM2C, ITPKA, JAKMIP1, JAKMIP2, JAKMIP3, JPH3, JPH4, KALRN, KBTBD11, KCNA1, KCNA2, KCNAB1, KCNB1, KCNC1, KCND2, KCND3, KCNH3, KCNH8, KCNIP4, KCNJ10, KCNJ4, KCNJ6, KCNK1, KCNK12, KCNMA1, KCNMB4, KCNQ2, KCNV1, KCTD4, KIAA0319, KIAA0513, KIAA1549L, KIF1A, KIF1B, KIF21A, KIF3C, KIF5A, KIF5C, KIRREL3, KLC1, KLHL1, KLHL32, KLK6, KNDC1, KRT222, KSR2, L1CAM, LAMP5, LGI1, LGI3, LHFPL3, LHFPL4, LHPP, LHX2, LINGO1, LIPA, LIX1, LMO3, LMTK1, LONRF2, LRFN5, LRP1B, LRRC4, LRRC4B, LRRC4C, LRRTM2, LSAMP, LY6H, LYNX1, LYPD1, MAG, MAGEE1, MAGI2, MAP1A, MAP1B, MAP2, MAP4, MAP6, MAP6D1, MAP7, MAP7D2, MAPK8IP2, MAPRE2, MAPRE3, MAPT, MAST1, MAST3, MBP, MCF2L, MEGF10, MEGF11, METRN, MICU3, MLC1, MOBP, MOG, MPPE1, MT3, MTURN, MVB12B, MYO16, MYO5A, MYRF, MYT1, MYT1L, NACAD, NALCN, NALF1, NAP1L2, NAP1L3, NAP1L5, NAPB, NCAM1, NCAN, NCDN, NCS1, NDRG4, NECAB1, NEFH, NEFL, NEFM, NELL2, NEUROD1, NEUROD6, NEXMIF, NFASC, NGEF, NKAIN2, NKAIN4, NKX2-2, NLRP1, NMNAT2, NNAT, NOL4, NOS1AP, NPAS3, NPTX1, NPTXR, NRCAM, NRG3, NRGN, NRN1, NRSN1, NRXN1, NRXN2, NRXN3, NSF, NSG2, NTM, NTRK2, NTRK3, NTSR2, OLFM1, OLFM3, OLIG1, OLIG2, OMG, OPALIN, OPCML, OPRK1, OTOS, P2RY12, PACSIN1, PAK3, PAK5, PALM2AKAP2, PAQR6, PAQR8, PAX6, PCDH19, PCDH8, PCDH9, PCLO, PCP4, PCSK1, PCSK1N, PCSK2, PDE10A, PDE1A, PDYN, PDZD4, PEG3, PEX5L, PGM2L1, PHACTR1, PHACTR3, PHYHIP, PHYHIPL, PIANP, PITPNC1, PKIB, PKP4, PLCB1, PLEKHB1, PLEKHH1, PLLP, PLP1, PLPPR4, PLPPR5, PLXNB3, PMP2, PNMA2, PNMA6A, PNMA8A, PNMA8B, PODXL2, POU3F2, PPFIA2, PPFIA4, PPM1E, PPM1H, PPP1R1B, PPP1R9A, PPP2R2B, PPP2R2C, PRKACB, PRKCB, PRKCZ, PRL, PRR18, PRRT1, PRRT3, PRUNE2, PSD2, PSD3, PTPN5, PTPRD, PTPRN, PTPRN2, PTPRT, PTPRZ1, PVALB, QDPR, QKI, RAB11FIP4, RAB39B, RAB3A, RAB40B, RAB6B, RALGAPA2, RALYL, RAPGEF4, RAPGEF5, RASD2, RASGEF1A, RASGEF1C, RASGRF1, RBFOX1, RDX, REEP2, RELN, REPS2, RFTN2, RGS11, RGS20, RGS4, RGS7, RGS7BP, RGS8, RHBDL1, RIMBP2, RIMS1, RIMS2, RIMS3, RIPPLY2, RIT2, RNF112, RNF157, RNFT2, ROBO2, RORB, RPH3A, RTN1, RTN3, RUFY2, RUFY3, RUNDC3A, S100B, SAMD12, SCAMP5, SCD, SCD5, SCG2, SCG3, SCG5, SCHIP1, SCN1A, SCN2A, SCN2B, SCN3A, SCN3B, SCN4B, SCRG1, SCRN1, SEC14L5, SEMA4D, SERPINI1, SEZ6, SEZ6L, SGIP1, SGSM1, SH3GL2, SH3GL3, SHANK2, SHC3, SHISAL1, SHTN1, SLAIN1, SLC10A4, SLC12A5, SLC17A6, SLC17A7, SLC1A2, SLC1A3, SLC1A6, SLC22A17, SLC25A18, SLC2A13, SLC32A1, SLC35F1, SLC35F3, SLC44A1, SLC45A1, SLC4A8, SLC6A1, SLC6A15, SLC6A17, SLC7A14, SLC8A1, SLC8A2, SLCO1A2, SLCO1C1, SLIT1, SLITRK1, SLITRK2, SLITRK5, SMIM43, SNAP25, SNAP91, SNCA, SNCB, SNCG, SNORC, SNPH, SNRPN, SNX32, SORCS3, SOWAHA, SOX10, SOX2, SOX8, SPECC1, SPOCK3, SPTBN4, SPX, SRCIN1, SRGAP3, SRRM4, ST18, ST8SIA3, STMN2, STMN3, STMN4, STOX2, STUM, STX1A, STX1B, STXBP1, STXBP5L, SULT4A1, SV2A, SV2B, SV2C, SVOP, SYN1, SYN2, SYNDIG1, SYNDIG1L, SYNGR1, SYNGR3, SYNPR, SYP, SYT1, SYT11, SYT13, SYT3, SYT4, SYT5, SYT9, TAC1, TAFA1, TAFA5, TAGLN3, TCEAL2, TCEAL7, TF, THRA, TLCD3B, TMEFF1, TMEFF2, TMEM121B, TMEM130, TMEM144, TMEM151A, TMEM151B, TMEM178A, TMEM35A, TMEM59L, TMOD2, TP53INP2, TPPP, TRIM2, TRIM9, TRPM3, TSPAN7, TTC9B, TTLL7, TTYH1, TTYH2, TUBB2A, TUBB2B, UCHL1, UGT8, UNC13A, UNC5A, UNC5D, UNC79, UNC80, VAMP1, VAT1L, VSNL1, VSTM2A, VSTM2L, VXN, WDR17, WIF1, ZDHHC18, ZDHHC22, ZIC1, ZIC2, ZMAT4, ZNF365, ZNF488, ZNF536

Column: 12015_2011_9301_MOESM2_ESM.xls-neuro_body-Ensembl
Caption: gene signature. Indeed, many genes that regulate cell division and cell proliferation, such as CDK1/CDC**2**  Gene list 1: cell cycle analysis. (XLS 2159 kb)
Genes (681): ABCA2, ABCC8, ACHE, ACSBG1, ACTL6B, ADAM11, ADARB2, ADCY1, ADCY2, ADCY8, ADGRA1, ADGRB2, ADGRB3, ADGRL1, ADGRL3, AGPAT4, AIFM3, AK5, ALDOC, AMER2, AMPH, ANKS1B, ANLN, ANO3, AP3B2, APBA2, APC, APC2, APLP1, AQP4, ARFGEF3, ARHGAP36, ARHGEF4, ARHGEF7, ARHGEF9, ARNT2, ARPP21, ASCL1, ASIC1, ASPHD1, ASPNAT, ASTN1, ATL1, ATP13A2, ATP1A2, ATP1A3, ATP1B2, ATP2B2, ATP2B3, ATP6V0E2, ATP8A2, ATP9A, ATRNL1, B3GAT1, B3GAT2, B4GALNT4, B4GAT1, BAALC, BAIAP3, BCAN, BCAS1, BEND6, BEX1, BEX2, BEX5, BRINP1, BRINP2, BRINP3, C10orf90, C11orf87, C12orf76, C1QTNF4, C2orf80, CA10, CA11, CABP1, CACNA1A, CACNA1B, CACNA1E, CACNA2D3, CACNB4, CACNG3, CADM2, CADM3, CADPS, CALCB, CALM1, CALN1, CALY, CAMK1G, CAMK2A, CAMK2B, CAMK2N1, CAMK2N2, CAMKV, CAMTA1, CARNS1, CASKIN1, CBLN1, CCK, CDC42, CDH10, CDH18, CDK18, CDK5, CDK5R1, CDK5R2, CELF4, CELSR3, CEND1, CERCAM, CES4A, CHD5, CHGB, CHL1, CHN1, CHRM1, CHST1, CHST6, CLASP2, CLCN4, CLDND1, CLIP3, CMTM5, CNDP1, CNIH2, CNP, CNR1, CNTN2, CNTNAP1, CNTNAP2, CNTNAP4, COBL, COL9A3, CORO2B, CPE, CPLX1, CPNE6, CPT1C, CRB1, CREG2, CRH, CRMP1, CRTAC1, CSHL1, CSMD1, CSPG5, CSRNP3, CTNNA2, CTNND2, CTXN1, CX3CR1, CYP46A1, DCLK1, DCX, DDN, DGKB, DIPK1C, DIRAS1, DIRAS2, DISP2, DLG2, DLGAP1, DLGAP2, DLGAP3, DNAJC6, DNER, DNM1, DNM3, DOCK3, DOK6, DPF1, DPP10, DPP6, DPYSL4, DRP2, DTNA, DYNC1I1, EFNB3, ELAVL3, ELAVL4, ELFN2, ELMOD1, ENC1, ENHO, ENO2, ENTREP2, EPB41L1, ERICH3, ERMN, ETNPPL, FA2H, FABP7, FAIM2, FAM107A, FAM131B, FAM169A, FAT3, FAXC, FBXL16, FBXO2, FBXO41, FEZ1, FEZF2, FGF1, FGF13, FGF14, FKBP1B, FMNL2, FRMD5, FRMPD4, FSD1, FSTL5, FXYD7, GABBR2, GABRA1, GABRA2, GABRA4, GABRA5, GABRA6, GABRB1, GABRB2, GABRB3, GABRD, GABRG1, GABRG2, GAD1, GAD2, GAL3ST1, GALNT13, GALNT17, GAP43, GAS7, GDF1, GFAP, GLDN, GLRB, GNAO1, GNG3, GNG4, GNG7, GOLGA7B, GPM6A, GPM6B, GPR158, GPR17, GPR19, GPR26, GPR37L1, GPR6, GPR85, GPR88, GPRC5B, GRIA2, GRIA3, GRIA4, GRID1, GRIK2, GRIN1, GRIN2A, GRM1, GRM3, GRM7, HAPLN2, HAPLN4, HCN1, HEPACAM, HEY1, HHIP, HMGCLL1, HPCA, HPCAL4, HSPA12A, HTR2A, HTR2C, ICAM5, IDS, IGLON5, IGSF1, IGSF21, IL1RAPL1, INA, IQSEC3, ITM2C, ITPKA, JAKMIP1, JAKMIP3, JPH3, JPH4, KALRN, KBTBD11, KCNA1, KCNA2, KCNAB1, KCNB1, KCNC1, KCND2, KCND3, KCNH3, KCNH8, KCNIP4, KCNJ10, KCNJ4, KCNJ6, KCNK1, KCNK12, KCNMB4, KCNN3, KCNV1, KCTD4, KIAA0319, KIAA0513, KIAA1549L, KIF1A, KIF1B, KIF21A, KIF3C, KIF5A, KIF5C, KIRREL3, KLC1, KLHL1, KLHL32, KLK6, KNDC1, KRT222, L1CAM, LAMP5, LGI1, LGI3, LHFPL4, LHPP, LHX2, LIPA, LIX1, LMO3, LMTK1, LONRF2, LRFN5, LRP1B, LRRC4, LRRC4B, LRRC4C, LSAMP, LY6H, LYPD1, LZTS3, MAG, MAGEE1, MAGI2, MAP1A, MAP2, MAP6, MAP6D1, MAP7, MAPK8IP1, MAPK8IP2, MAPRE3, MAPT, MAST1, MAST3, MBP, MCF2L, MEGF10, MEGF11, METRN, MICU3, MLC1, MOBP, MSANTD3, MT3, MTURN, MVB12B, MYO16, MYO5A, MYRF, MYT1, MYT1L, NACAD, NALCN, NALF1, NAP1L2, NAP1L3, NAP1L5, NAPB, NCAM1, NCAN, NCDN, NCS1, NDRG4, NECAB1, NEFH, NEFM, NELL2, NEUROD1, NEUROD6, NEXMIF, NFASC, NGEF, NKAIN2, NKAIN4, NKX2-2, NMNAT2, NOL4, NOS1AP, NPAS3, NPTX1, NPTXR, NRCAM, NRG3, NRGN, NRN1, NRSN1, NRXN1, NRXN2, NRXN3, NSF, NSG2, NTM, NTRK2, NTRK3, NTSR2, OLFM1, OLFM3, OLIG1, OLIG2, OMG, OPALIN, OPCML, OPRK1, OTOS, P2RY12, PACSIN1, PAK3, PAK5, PALM2AKAP2, PAQR6, PAQR8, PAX6, PCDH19, PCDH8, PCDH9, PCP4, PCSK1, PCSK1N, PCSK2, PDE10A, PDYN, PDZD4, PEX5L, PGBD5, PGM2L1, PHACTR1, PHACTR3, PHF24, PHYHIP, PHYHIPL, PIANP, PKIB, PLCB1, PLEKHB1, PLEKHH1, PLLP, PLP1, PLPPR1, PLPPR4, PLPPR5, PLXNB3, PMP2, PNMA8A, PODXL2, POU3F2, PPFIA2, PPFIA4, PPM1E, PPM1H, PPP1R1B, PPP1R9A, PPP2R2B, PPP2R2C, PRKACB, PRKAR1B, PRKCB, PRKCZ, PRL, PRUNE2, PSD2, PSD3, PTPN5, PTPRD, PTPRN, PTPRN2, PTPRT, PTPRZ1, PVALB, QKI, RAB11FIP4, RAB39B, RAB3A, RAB40B, RAB6B, RAPGEF4, RAPGEF5, RASD2, RASGEF1A, RASGEF1C, RASGRF1, RBFOX1, RBFOX3, RDX, REEP2, RELN, REPS2, RFTN2, RGS11, RGS20, RGS4, RGS7, RGS7BP, RHBDL1, RIMBP2, RIMS1, RIMS2, RIMS3, RIPPLY2, RIT2, RNF112, RNFT2, RTN1, RTN3, RUFY2, RUFY3, RUNDC3A, S100B, SCAMP5, SCD5, SCG2, SCG3, SCG5, SCHIP1, SCN1A, SCN2A, SCN2B, SCN3A, SCN3B, SCN4B, SCRG1, SCRN1, SEC14L5, SEPTIN3, SEPTIN4, SEPTIN5, SEPTIN8, SERPINI1, SEZ6, SEZ6L2, SGIP1, SGSM1, SH3GL3, SHANK2, SHC3, SHISAL1, SHTN1, SLAIN1, SLC12A5, SLC17A6, SLC17A7, SLC1A2, SLC1A3, SLC1A6, SLC22A17, SLC25A18, SLC2A13, SLC32A1, SLC35F1, SLC35F3, SLC44A1, SLC45A1, SLC4A8, SLC6A1, SLC6A15, SLC6A17, SLC8A2, SLCO1A2, SLCO1C1, SLIT1, SLITRK1, SLITRK5, SMIM43, SNAP25, SNAP91, SNCA, SNCB, SNPH, SNX32, SORCS3, SOWAHA, SOX10, SOX2, SOX8, SPECC1, SPOCK3, SPTBN4, SPX, SRGAP3, SRRM4, ST18, ST8SIA3, STMN2, STMN4, STOX2, STX1A, STXBP1, SULT4A1, SV2A, SV2B, SVOP, SYN1, SYNDIG1, SYNDIG1L, SYNGR1, SYNGR3, SYNPR, SYP, SYS1, SYT1, SYT11, SYT13, SYT3, SYT4, SYT5, SYT9, TAC1, TAGLN3, TCEAL2, TCEAL7, TF, THRA, TLCD3B, TMEFF2, TMEM121B, TMEM130, TMEM144, TMEM151A, TMEM178A, TMEM235, TMEM35A, TMEM59L, TP53INP2, TPPP, TRIM2, TRIM9, TRPM3, TSPAN7, TTC9B, TTLL7, TTYH1, TTYH2, TUBB2A, TUBB2B, TUBB4A, UBE2QL1, UCHL1, UGT8, UNC13A, UNC5A, UNC79, VAMP1, VAT1L, VSNL1, VSTM2A, VSTM2L, VXN, WDR17, WIF1, ZDHHC18, ZIC1, ZIC2, ZMAT4, ZNF365, ZNF536
